Source: Rummagene, which extracts columns of genes from supplementary tables. Genes are given as human symbols even where the study used another organism, and not in the table's order.

Genes (7): ASL, GAPDH, HPRT1, IRF3, NFKBIA, NFKBIB, TNFAIP3
Column: 41467_2020_15545_MOESM1_ESM.docx-3-Gene
Caption: oxytoca, and MDR Serratia marcescens and one species of yeast (Candida albicans)4 (Supplementary Table **1**)  Supplementary Information

Paper: PMC7214422
